Paper: PMC13517649
Source: Rummagene, which extracts columns of genes from supplementary tables. Genes are given as human symbols even where the study used another organism, and not in the table's order.

Column: v1.xml-Table_2-Host_Cell_Protein
Genes (16): GSDMA, DCP1A, STAT2, MAVS, STAT1, NUCLEOLIN, RIGI, TICAM1, DHX30, TRAF3, GSDMD, TANK, TBK1, HDAC4, PABPC1, DDX21
